Paper: PMC9296070 (part 21 of 21)
Source: Rummagene, which extracts columns of genes from supplementary tables. Genes are given as human symbols even where the study used another organism, and not in the table's order.

Column: cd-21-0291_supplementary_table_1_suppst1.xlsx-GBM079-3-SYMBOL; cd-21-0291_supplementary_table_1_suppst1.xlsx-GBM079-3-HGNC_ID
Caption: Click here for additional data file
Genes (59): SMC2, ZNF257, RNF20, FLT4, SPC25, PLXND1, NPAS4, CYP2A7, FYB1, MIIP, PPFIA3, LPP, FBXO25, RPGRIP1L, CSMD2, HERC1, BOLA1, HLA-DPA1, ZFHX3, ZNF680, ADGB, STK17B, TMPRSS11B, METTL18, CAPN8, STX3, CDH3, DDO, CAPZA3, DNAH3, ZSCAN10, NOTUM, CEP85L, ARHGAP5, SYCN, RASA2, CACNA2D4, SNAP91, KLHL14, WDR1, OR9K2, CIAPIN1, TERT, STAT4, MRPL33, CUL1, NMRK2, CACNA1I, CFAP74, SHANK3, TCERG1, FCGBP, TP53, AMPD3, TLR2, SSTR4, USP31, NOL9, SLC10A4

Column: cd-21-0291_supplementary_table_1_suppst1.xlsx-AO083-1-SYMBOL; cd-21-0291_supplementary_table_1_suppst1.xlsx-AO083-1-HGNC_ID
Caption: Click here for additional data file
Genes (38): TM2D1, MON1B, CD44, SYNE1, NOTCH1, SSX5, KCNJ1, GPX8, AKAP11, PINK1, IDH1, SHC3, RNF20, FAS, FAM222B, FCN2, LRRIQ1, TUT7, MTCL2, ADAM12, RAI1, SPECC1, SP3, CDCP2, CD2AP, PRKCB, RAB38, PHF24, KLHL4, TSPAN6, NAIP, SLC25A46, GBP7, ECRG4, HECA, TMEM204, BCORL1, SMU1

Column: cd-21-0291_supplementary_table_1_suppst1.xlsx-AO083-2-SYMBOL; cd-21-0291_supplementary_table_1_suppst1.xlsx-AO083-2-HGNC_ID
Caption: Click here for additional data file
Genes (55): CD44, GLI2, ALCAM, SYNE1, ECRG4, LRRIQ1, TMEM204, RNF20, SLC25A46, KLHL4, FCN2, CIC, SMU1, COL6A3, IQSEC1, GRK2, GPX8, RTF1, IDH1, CD2AP, MON1B, HECA, HYDIN, PHF24, EVC2, CDCP2, UFSP1, CTAGE1, MYCBP2, KCNJ1, AKAP11, FAM222B, IQSEC2, MTCL2, BEND7, MAST1, SCUBE2, TM2D1, RBMXL3, TSPAN6, MTBP, ADAM12, PRSS35, RAI1, ABCB5, SHC3, GBP7, OAS3, TUT7, MTHFD1L, DENND4C, PINK1, MPP7, ZNF648, FAS

Column: cd-21-0291_supplementary_table_1_suppst1.xlsx-AO083-3-SYMBOL; cd-21-0291_supplementary_table_1_suppst1.xlsx-AO083-3-HGNC_ID
Caption: Click here for additional data file
Genes (33): BCORL1, KLHL4, ADAM12, REP15, TSPAN6, NOTCH1, SARNP, RNF149, PRKCB, CDKL5, SMU1, PINK1, SP3, MON1B, KCNJ1, NAIP, PHF24, RNF20, CD2AP, ZNF727, MYL5, FCN2, LRRIQ1, IL27, SLC25A46, RAI1, CDCP2, IDH1, TMEM204, MAST1, SHC3, GPX8, CD44
